Source: Rummagene, which extracts columns of genes from supplementary tables. Genes are given as human symbols even where the study used another organism, and not in the table's order.

Genes (930): A4GNT, ABCA1, ABCA12, ABCA5, ABCB10, ABCB7, ABCB8, ABCB9, ABCC2, ABHD10, ABHD14B, ABHD16B, ABI3BP, ACER2, ACKR3, ACR, ACRBP, ACSF2, ADAM19, ADAM22, ADAM8, ADAMTS10, ADAMTS4, ADAT1, ADCY6, ADCYAP1R1, ADD1, ADGRL2, ADNP2, ADPGK, ADRB2, AGBL2, AGBL5, AGGF1, AHDC1, AK5, AK7, AKAP11, AKAP13, AKAP3, AKAP9, ALCAM, ALPK3, AMER1, ANGPTL4, ANKEF1, ANKRD12, ANKRD22, ANKRD24, ANO6, ANXA7, AP3B2, AP5M1, AP5Z1, APOB, AQP3, ARAP1, ARFGEF2, ARFGEF3, ARG1, ARHGAP17, ARHGAP22, ARHGDIB, ARHGEF10L, ARHGEF12, ARHGEF16, ARHGEF17, ARHGEF37, ARID4B, ARID5B, ARSI, ASAP2, ATAD2, ATF7IP2, ATG4B, ATM, ATP12A, ATP7A, ATP8A2, B4GALT3, BAG5, BAZ2A, BCDIN3D, BCL7A, BCL7B, BCL9L, BCOR, BHLHE40, BICC1, BLTP2, BLZF1, BMX, BOD1L1, BPIFA3, BRF2, BSN, BTN1A1, C1orf185, C22orf23, CAD, CAMK1G, CAMSAP1, CARD14, CASP6, CASP8AP2, CATSPERD, CC2D1B, CC2D2A, CCDC112, CCDC122, CCDC127, CCDC14, CCDC148, CCDC152, CCDC171, CCDC181, CCDC198, CCDC63, CCDC83, CCDC88B, CCDC88C, CCND1, CCP110, CCR4, CCR8, CCT3, CCT5, CD101, CD109, CD151, CD40, CD6, CD74, CDC37, CDC42BPB, CDC42EP1, CDH1, CDH15, CDH4, CDHR3, CDK3, CENPE, CEP135, CEP164, CEP170, CEP250, CEP350, CEP85, CEP89, CERS4, CFAP100, CFAP43, CFAP58, CFAP91, CFTR, CHCT1, CHD1L, CHGA, CHID1, CHRM5, CHRNA3, CHTF18, CIB2, CIMAP1A, CIMAP1D, CIMIP1, CISH, CLCN1, CLMN, CLRN2, CLSTN1, CNDP1, CNGA4, CNST, CNTNAP4, CNTRL, COL12A1, COL13A1, COL18A1, COL1A2, COL20A1, COL24A1, COL3A1, COL4A1, COL6A6, COL7A1, COX15, CPA6, CPAP, CPB1, CPT1B, CREB3L1, CREB3L2, CRIP3, CSF1, CSMD2, CSMD3, CSRNP1, CSRNP3, CTU2, CUBN, CXCL9, CYP4F22, DAB2, DAP3, DAXX, DBH, DBT, DCHS2, DCLRE1B, DCP1A, DCPH1, DCTN1, DCTN6, DDIT4, DDX47, DDX54, DEF8, DENND3, DGAT1, DHRS9, DHTKD1, DIABLO, DICER1, DIS3L2, DIXDC1, DLK1, DLL4, DNAAF1, DNAAF11, DNAI2, DOCK8, DPH7, DPM3, DPP4, DPP6, DPP9, DRC4, DRC7, DUS1L, DYNC2I1, DYNC2LI1, DYNLT5, DZIP1, E2F8, ECHS1, EDC4, EDRF1, EEA1, EEF2K, EFCAB6, EGFR, EGR2, EHF, EIF4E1B, ELANE, ELL3, EME1, EMILIN2, EML1, ENTPD5, EPAS1, EPB41L2, EPCAM, EPDR1, EPRS1, EPSTI1, ERMN, ESYT1, EVI5L, EXO1, EXOSC7, F13A1, F2RL1, F2RL2, FAM131C, FAM135B, FANCC, FANCD2, FAT4, FBF1, FBLN7, FCHO1, FER1L6, FFAR2, FGD2, FILIP1L, FLT3, FLVCR1, FNIP2, FRAS1, FREM2, FRY, FSCN2, FSD1, FSD2, FUBP3, FUNDC2, G2E3, GABRQ, GAD2, GAK, GALNT5, GAPDHS, GAR1, GCAT, GDF9, GET4, GFM2, GFRA3, GGCX, GGT7, GLIS2, GNA15, GNPAT, GNRHR, GOLGA1, GOLGA4, GOLGA5, GOLGB1, GOLM2, GP2, GP6, GPATCH3, GPATCH4, GPD1, GPR137B, GPR155, GPR156, GPR83, GPRC5A, GRIP2, GRK2, GRP, GSE1, GSN, GTF2I, GTPBP3, GUCY2C, GUF1, GZMA, HABP4, HAPLN1, HARS2, HAUS5, HAVCR2, HEATR6, HELZ, HHIPL1, HID1, HLA-DMA, HMGB3, HPS5, HSD17B7, HTR2B, HTR3A, HTR6, HTT, IBSP, ICE1, ICOS, IDO2, IFT54, IFT88, IGDCC3, IGF2R, IGLON5, IGSF1, IL12A, IL17RC, IL36RN, IL5, ILDR2, IMMP1L, IMPG1, INPP4A, INPP5E, INPP5F, INTS1, INTS6, INTS7, INTS8, IQCN, IRAK3, ISG20L2, IST1, ITGA2, ITGA2B, ITGA4, ITGA5, ITGA9, ITGAE, ITGB5, ITSN2, IZUMO1R, JADE1, KANK4, KARS1, KCNH8, KCNK1, KCNQ3, KDM6A, KDM8, KHK, KIAA0319L, KIAA0586, KIAA0930, KIAA1671, KIF11, KIF16B, KIF17, KIF18A, KL, KLHDC9, KLHL30, KLHL8, KMT2A, KMT2C, KMT5B, KSR1, LAD1, LAMC2, LAMC3, LAT, LCORL, LCP2, LDAF1, LDLR, LGR4, LMCD1, LPAR2, LPIN1, LPIN2, LPO, LRG1, LRP1, LRRC19, LRRC69, LRRC71, LRRIQ3, LRRK1, LTBP3, LTF, LTN1, LTO1, LVRN, LYPD3, LYPD4, LYST, LZTS2, MADD, MAL, MAMDC2, MAML1, MANEA, MAP1A, MAP1B, MAP3K4, MAPKBP1, MARCO, MARK1, MASP1, MBOAT2, MCCC1, MCM3AP, MCMDC2, MCTP2, MEI1, MEIOB, METTL14, METTL26, MFAP5, MFHAS1, MISO1, MKI67, MLF1, MMRN1, MMUT, MOCS3, MOG, MON1B, MPP3, MRPL19, MRPS15, MRPS25, MRPS6, MSH6, MST1, MTBP, MTCL1, MTMR7, MTSS1, MVD, MVP, MYBPC3, MYCBPAP, MYDGF, MYH11, MYH3, MYO18B, MYO1H, MYOM2, MYOT, MYT1, MZB1, N4BP3, NAV3, NBEA, NCAM1, NCAPH, NCF2, NCKAP5, NCKAP5L, NCLN, NDC1, NDUFB2, NEDD1, NEFM, NEO1, NES, NETO1, NEU1, NFE2L1, NFRKB, NHEJ1, NHSL1, NID1, NIN, NIPAL1, NKD1, NLRP3, NME7, NNMT, NOL6, NOL9, NOP14, NOTCH2, NOTCH3, NOX3, NOXO1, NPEPL1, NPHP4, NPTX2, NR4A1, NRDC, NT5E, NUGGC, NUP133, NUP155, NUP210, NUP210L, NUP88, NWD2, NXPH3, NYAP1, ODR4, OLFML3, OPLAH, OS9, OSBPL11, OSER1, OSMR, OTUB2, OTUD4, OTULINL, P2RX4, P2RY6, P3H1, PADI1, PAMR1, PAPLN, PARD3, PARD6A, PARP12, PCM1, PCNX4, PCSK4, PDCD11, PDE12, PDE1A, PDF, PDGFA, PDZD2, PECAM1, PES1, PEX14, PFAS, PFKL, PGAM5, PGAP6, PGM2, PHACTR2, PIGG, PIGT, PIGU, PIK3R6, PITPNM2, PIWIL2, PKHD1, PKHD1L1, PKIB, PLB1, PLBD1, PLEKHA6, PLEKHG4, PLEKHG6, PLPP7, PLXNA4, PLXNC1, PM20D2, PML, PNLIP, POC1A, POGK, POLA2, POLD1, POLE, POLH, POLR1G, POLR1H, POLRMT, POMT1, POSTN, PPA2, PPIC, PPP1R13B, PPP1R16A, PPP1R37, PPP6R2, PPRC1, PPWD1, PRDM14, PRDM16, PREPL, PRIMPOL, PRKCQ, PRKG2, PRODH2, PROKR2, PROM2, PROSER2, PRRC2B, PSAP, PTBP3, PTCH2, PTGDR, PTGES2, PTPDC1, PTPN13, PTPRB, PTPRU, PTPRZ1, PXDN, PXK, PYGM, RABEPK, RADX, RANGAP1, RASGRP4, RBM26, RBM33, RBM44, RBMX2, RDH13, RELL2, RELT, RENBP, RESF1, REV1, RFX3, RGR, RGS1, RGS12, RGS20, RGS5, RGS9, RHBDD1, RHBDL3, RIBC2, RIC1, RIMBP2, RMND1, RNASE10, RNF138, RNF17, RNF212B, RSRP1, RTL6, RWDD2A, RYR1, SACK1E, SAMD4A, SANBR, SARDH, SASS6, SAXO4, SCLT1, SCLY, SCN3A, SCN8A, SEC14L3, SEC16A, SEC16B, SEC23IP, SEC24B, SEC24D, SEMA4B, SEMA4F, SEMA6A, SERINC1, SERPINA7, SESN2, SETD3, SGPP2, SH2D3C, SH3D19, SHROOM2, SHROOM4, SIAH3, SIPA1L2, SIRT2, SIRT6, SKAP2, SKIC3, SLC10A3, SLC12A4, SLC12A8, SLC13A1, SLC16A6, SLC16A9, SLC20A1, SLC25A42, SLC26A7, SLC26A9, SLC28A1, SLC33A2, SLC36A1, SLC39A11, SLC39A12, SLC44A2, SLC44A5, SLC45A1, SLC4A2, SLC5A12, SLC5A8, SLC6A19, SLC6A20, SLC8A3, SLC9A2, SLC9A3, SLC9A8, SLC9C1, SLCO1C1, SLCO2B1, SLIT1, SLIT2, SLIT3, SMAD1, SMG9, SMPD2, SMPDL3B, SNAP91, SND1, SNRNP70, SNX31, SOFU1, SP6, SPAG16, SPAG17, SPAG5, SPATS1, SPINDOC, SPINT2, SPMAP2, SPMIP10, SPNS3, SPRY4, SPTBN2, SRRT, SS18L1, SSX2IP, ST6GALNAC4, STAM2, STARD13, STK32A, STN1, STRA8, SUN2, SVEP1, SVOP, SVOPL, SYNE3, SYNGR4, SYNPO2, SYTL2, SYTL4, TAC3, TACC2, TAF1C, TAPT1, TARBP1, TASOR, TBC1D8B, TBCE, TBL3, TBXAS1, TDO2, TDRD6, TDRKH, TECPR1, TECPR2, TEKT3, TENT2, TEPSIN, TESMIN, TET2, TEX14, THSD4, TIAM1, TIAM2, TIFAB, TJP3, TLL2, TLR2, TLR3, TMC5, TMEM132D, TMEM150B, TMEM174, TMEM182, TMEM184B, TMEM247, TMEM267, TMPRSS15, TNFRSF11B, TNFRSF8, TNMD, TNN, TNRC18, TNRC6C, TNS3, TOM1L1, TOM1L2, TOR1AIP1, TOX4, TP53BP1, TPMT, TPRA1, TRAF3IP3, TRANK1, TRAP1, TRIM11, TRIM45, TRIM58, TRIM59, TRIO, TRMT10C, TRPM7, TSC22D1, TSC22D2, TSHZ1, TSHZ2, TSHZ3, TSSK4, TTC28, TTC5, TTF2, TTLL4, TTLL7, TUBGCP6, TXLNB, TXNDC11, UBE2T, UBE4B, UBXN2B, UBXN6, UGGT2, UNC45B, UNC79, UNC93B1, UPF2, UQCRB, URB1, URGCP, USF3, USP10, USP43, USP45, USPL1, UTP3, VARS1, VCAN, VIL1, VPS41, VPS9D1, VWA7, VWF, WDR33, WDR4, WDR90, WNK2, WWC1, XRCC3, XYLT1, YTHDF1, ZBTB25, ZC2HC1A, ZC3H7A, ZCCHC14, ZCCHC2, ZFAND2A, ZFP64, ZNF18, ZNF236, ZNF276, ZNF318, ZNF335, ZNF407, ZNF483, ZNF496, ZNF516, ZNF518A, ZNF532, ZNF655, ZNF667, ZNF750, ZNF777, ZNF800, ZNFX1, ZP2
Column: mmc5.xlsx-Table_S4-Unnamed_16

Genes (587): ABCA12, ABCA5, ABCB11, ABCB7, ABCB8, ABCF1, ACAD10, ACAN, ACOT11, ACR, ACTN1, ADAM17, ADAM2, ADAM28, ADAM8, ADAMTS4, ADAT1, ADCY10, ADCY2, ADCY6, ADGRE1, ADPRS, AGRN, AK7, ALDH1L1, ALDH4A1, ALKBH1, ALOX5, AMPD2, ANGEL1, ANKRD24, ANXA7, APOB, AQP9, AR, ARFGEF1, ARHGEF26, ARID4A, ARV1, ATAD2, ATF6B, ATP2A3, ATP6AP1, AZI2, BAG6, BAMBI, BARX2, BBS10, BBS4, BCCIP, BCL2L14, BCL9L, BLTP3A, BORA, BRD1, BZW2, CA2, CA7, CABP2, CACNA1G, CAMK1G, CAMSAP1, CAMTA2, CAPN15, CBFA2T3, CBLL1, CCDC110, CCDC127, CCDC13, CCDC15, CCDC18, CCDC183, CCDC73, CCDC81, CCDC92, CCKAR, CD38, CD44, CDC42BPA, CDC45, CDH1, CDH20, CDH9, CDHR2, CDHR3, CDK18, CDK6, CEP120, CFAP418, CFI, CHD5, CHD6, CHST12, CIART, CIB2, CIMAP1B, CLDN14, CLDN9, CLEC3B, CLEC7A, CLIP1, CLK4, CNDP1, CNOT4, CNTRL, CNTROB, COL15A1, COL20A1, COL3A1, COL4A2, COL4A4, COL4A6, COL6A6, CORIN, COTL1, CPLX4, CPT1B, CPT2, CRACR2A, CRIP3, CRISP2, CSE1L, CSRP3, CYB5R3, CYP1A1, DBT, DCN, DCST1, DDX25, DELE1, DGKB, DHX16, DHX29, DHX38, DIS3, DIS3L2, DMBT1, DMRT2, DNA2, DNAAF9, DNAH8, DNAI2, DNAJC5B, DNASE2B, DNM3, DOCK1, DOCK8, DOP1B, DRC11, DRC7, DSC3, DSG3, DSP, DUOX2, DUOXA1, DUSP2, DYRK2, DYSF, EDC4, EDNRA, EFHC1, EGFR, EHHADH, EIF2A, EIF2AK2, EIF3I, ELAC2, EMB, EMILIN1, ENKD1, ENPP3, ENTHD1, ENTR1, EPB41, EPB41L2, EPHA1, EPO, EPS15L1, ERBIN, ERCC2, ERCC4, ESPL1, EVA1B, EWSR1, F2RL2, F5, F9, FABP3, FAM81B, FARP1, FASN, FBXO34, FHIP2B, FILIP1, FNDC7, FRK, FRMPD4, FSCN2, FZD7, G6PC3, GABPB2, GAL3ST4, GARIN3, GASK1B, GBE1, GBGT1, GCK, GEMIN4, GLI3, GLIS2, GLMP, GLRA2, GPAA1, GPR156, GPR180, GRK1, GRM8, GTF3C3, HABP2, HARS1, HDAC6, HDLBP, HECW1, HEMK1, HIPK4, HSF2BP, HTR1F, HTT, HYAL4, ICE2, IGDCC4, IGF2R, IGFALS, IGHMBP2, IL1R1, IL4I1, IPO4, IQCE, IQGAP1, IQGAP3, IRAK2, ISG20, ITIH1, JADE3, JARID2, KATNAL2, KATNIP, KCND1, KCNH3, KCNK5, KIAA1191, KIAA1958, KIF16B, KIF2C, KLHDC1, KLHDC9, KMT2C, KNDC1, KREMEN2, KRT14, KRT36, KSR1, KYAT1, L2HGDH, LAMA3, LAMA4, LAMB1, LAMC3, LBX2, LDHD, LGALS12, LOXL2, LOXL4, LPCAT3, LPIN2, LPO, LRRC34, LRRC66, LRRC71, LRRFIP2, LRRK1, LTN1, LVRN, LY86, MANSC4, MAP1B, MAP3K4, MAP4K1, MAP4K5, MAPK8IP3, MAST3, MCM7, MCOLN1, MEGF6, MEPCE, MET, MOK, MORN5, MPP1, MRM2, MROH2B, MRPL55, MRPS18B, MST1, MTG2, MTHFD1L, MTHFR, MTRF1L, MVD, MYH3, MYO18A, MYO1H, MYO5C, NAE1, NAGPA, NBAS, NCAPD2, NCKAP5, NDUFB6, NELL1, NLRC3, NLRP3, NOC2L, NOD1, NOXA1, NPC1, NPHP1, NQO2, NRCAM, NRDE2, NRIP1, NRROS, NTHL1, NUMA1, NUP210L, NXPE3, OBSL1, OLFM1, ORC4, OSBPL11, OSGEPL1, OTUD4, P2RX7, PADI1, PAK4, PALM3, PAM, PAPLN, PATJ, PBXIP1, PCOLCE2, PCSK4, PDE10A, PDLIM5, PDZD2, PEAK1, PHACTR2, PHF3, PHLDB2, PHLPP2, PIGR, PIGT, PIK3IP1, PIKFYVE, PKHD1L1, PKMYT1, PLA1A, PLA2G4D, PLCB2, PLCB3, PLCH1, PLEKHD1, PLEKHG5, PLSCR3, PLXNC1, POC1B, POLE, POLR3G, POSTN, PPM1K, PPP1R15A, PPP1R16A, PPP1R1B, PPP4R2, PPRC1, PRMT7, PRR11, PRRC2A, PRSS36, PRSS53, PTGER4, PTH1R, PTH2R, PTPN5, PTX3, PXYLP1, RAB3B, RAD18, RADX, RALGPS2, RANGAP1, RB1CC1, RBCK1, RBM19, RBM48, RDX, RGL1, RIF1, RIN3, RIOK1, RNF32, RNF6, RPA2, RPS6KC1, RRM1, RSPH4A, RTP4, SAC3D1, SACK1B, SACK1G, SAMD4A, SARAF, SCAMP2, SCAP, SCAPER, SCARB2, SCN11A, SCN3A, SCP2, SCPEP1, SEC24D, SELP, SEMA3E, SEPTIN12, SERPINA7, SFTPB, SH3BP4, SH3D19, SHCBP1L, SHPRH, SHROOM4, SIRAL2, SLC12A2, SLC13A1, SLC14A2, SLC19A1, SLC22A14, SLC25A21, SLC25A38, SLC26A11, SLC27A2, SLC2A8, SLC34A2, SLC35D4, SLC37A2, SLC45A3, SLC5A8, SLC5A9, SLC7A1, SLC9A2, SLC9C1, SMC4, SMG1, SMOC1, SMPDL3B, SNX25, SORBS2, SORCS3, SPATA18, SPATA6L, SPATC1L, SPIN4, SPINK6, SPMIP6, SPRTN, SPTB, SQLE, SRBD1, SSR2, ST18, ST3GAL1, ST8SIA5, ST8SIA6, STAG3, STARD8, STING1, STK17B, STK36, STRA8, STRN4, SYCP2, SYNGR1, SYNGR4, TANC1, TBC1D13, TCTN3, TECPR2, TEKT5, TENT5B, TEPSIN, TET2, TFAP2C, TFRC, THOP1, TMBIM1, TMBIM6, TMC5, TMCC3, TMCO4, TMEM131, TMEM255B, TMEM266, TMEM267, TMEM50A, TMEM63A, TMPRSS7, TMTC1, TNFRSF11B, TNMD, TNR, TNS1, TOP2A, TRAM2, TRIM32, TRIM36, TRIM42, TRIM58, TRIO, TRMT1, TRMT10A, TRMT10C, TSC2, TSHR, TSHZ2, TSNAXIP1, TSPOAP1, TTC6, TTI1, TTI2, TTLL5, TTPA, TUBGCP6, TUT4, TXK, UACA, UBE2J1, UBN2, UBXN1, UCMA, UGGT2, UMODL1, USE1, USP1, USP33, USP43, VARS1, VARS2, VAV2, VILL, VIPR1, VPS53, VPS8, VRK3, VSIG10L, VWA7, WDR11, WDR19, WDR76, WEE2, WHAMM, WNK4, XPNPEP2, YTHDF1, ZDHHC16, ZFAT, ZFP30, ZHX2, ZNF236, ZNF318, ZNF644, ZNF667, ZNF7, ZNF777, ZNHIT6, ZPBP, ZSCAN20, ZSWIM7
Column: mmc5.xlsx-Table_S4-Unnamed_20

Genes (588): ABCA12, ABCA5, ABCB11, ABCB7, ABCB8, ABCF1, ACAD10, ACAN, ACOT11, ACR, ACTN1, ADAM17, ADAM2, ADAM28, ADAM8, ADAMTS4, ADAT1, ADCY10, ADCY2, ADCY6, ADGRE1, ADPRS, AGRN, AK7, ALDH1L1, ALDH4A1, ALKBH1, ALOX5, AMPD2, ANGEL1, ANKRD24, ANXA7, APOB, AQP9, AR, ARFGEF1, ARHGEF26, ARID4A, ARV1, ATAD2, ATF6B, ATP2A3, ATP6AP1, AZI2, BAG6, BAMBI, BARX2, BBS10, BBS4, BCCIP, BCL2L14, BCL9L, BLTP3A, BORA, BRD1, BZW2, CA2, CA7, CABP2, CACNA1G, CAMK1G, CAMSAP1, CAMTA2, CAPN15, CBFA2T3, CBLL1, CCDC110, CCDC127, CCDC13, CCDC15, CCDC18, CCDC183, CCDC39, CCDC73, CCDC81, CCDC92, CCKAR, CD38, CD44, CDC42BPA, CDC45, CDH1, CDH20, CDH9, CDHR2, CDHR3, CDK18, CDK6, CEP120, CFAP418, CFI, CHD5, CHD6, CHST12, CIART, CIB2, CIMAP1B, CLDN14, CLDN9, CLEC3B, CLEC7A, CLIP1, CLK4, CNDP1, CNOT4, CNTRL, CNTROB, COL15A1, COL20A1, COL3A1, COL4A2, COL4A4, COL4A6, COL6A6, CORIN, COTL1, CPLX4, CPT1B, CPT2, CRACR2A, CRIP3, CRISP2, CSE1L, CSRP3, CYB5R3, CYP1A1, DBT, DCN, DCST1, DDX25, DELE1, DGKB, DHX16, DHX29, DHX38, DIS3, DIS3L2, DMBT1, DMRT2, DNA2, DNAAF9, DNAH8, DNAI2, DNAJC5B, DNASE2B, DNM3, DOCK1, DOCK8, DOP1B, DRC11, DRC7, DSC3, DSG3, DSP, DUOX2, DUOXA1, DUSP2, DYRK2, DYSF, EDC4, EDNRA, EFHC1, EGFR, EHHADH, EIF2A, EIF2AK2, EIF3I, ELAC2, EMB, EMILIN1, ENKD1, ENPP3, ENTHD1, ENTR1, EPB41, EPB41L2, EPHA1, EPO, EPS15L1, ERBIN, ERCC2, ERCC4, ESPL1, EVA1B, EWSR1, F2RL2, F5, F9, FABP3, FAM81B, FARP1, FASN, FBXO34, FHIP2B, FILIP1, FNDC7, FRK, FRMPD4, FSCN2, FZD7, G6PC3, GABPB2, GAL3ST4, GARIN3, GASK1B, GBE1, GBGT1, GCK, GEMIN4, GLI3, GLIS2, GLMP, GLRA2, GPAA1, GPR156, GPR180, GRK1, GRM8, GTF3C3, HABP2, HARS1, HDAC6, HDLBP, HECW1, HEMK1, HIPK4, HSF2BP, HTR1F, HTT, HYAL4, ICE2, IGDCC4, IGF2R, IGFALS, IGHMBP2, IL1R1, IL4I1, IPO4, IQCE, IQGAP1, IQGAP3, IRAK2, ISG20, ITIH1, JADE3, JARID2, KATNAL2, KATNIP, KCND1, KCNH3, KCNK5, KIAA1191, KIAA1958, KIF16B, KIF2C, KLHDC1, KLHDC9, KMT2C, KNDC1, KREMEN2, KRT14, KRT36, KSR1, KYAT1, L2HGDH, LAMA3, LAMA4, LAMB1, LAMC3, LBX2, LDHD, LGALS12, LOXL2, LOXL4, LPCAT3, LPIN2, LPO, LRRC34, LRRC66, LRRC71, LRRFIP2, LRRK1, LTN1, LVRN, LY86, MANSC4, MAP1B, MAP3K4, MAP4K1, MAP4K5, MAPK8IP3, MAST3, MCM7, MCOLN1, MEGF6, MEPCE, MET, MOK, MORN5, MPP1, MRM2, MROH2B, MRPL55, MRPS18B, MST1, MTG2, MTHFD1L, MTHFR, MTRF1L, MVD, MYH3, MYO18A, MYO1H, MYO5C, NAE1, NAGPA, NBAS, NCAPD2, NCKAP5, NDUFB6, NELL1, NLRC3, NLRP3, NOC2L, NOD1, NOXA1, NPC1, NPHP1, NQO2, NRCAM, NRDE2, NRIP1, NRROS, NTHL1, NUMA1, NUP210L, NXPE3, OBSL1, OLFM1, ORC4, OSBPL11, OSGEPL1, OTUD4, P2RX7, PADI1, PAK4, PALM3, PAM, PAPLN, PATJ, PBXIP1, PCOLCE2, PCSK4, PDE10A, PDLIM5, PDZD2, PEAK1, PHACTR2, PHF3, PHLDB2, PHLPP2, PIGR, PIGT, PIK3IP1, PIKFYVE, PKHD1L1, PKMYT1, PLA1A, PLA2G4D, PLCB2, PLCB3, PLCH1, PLEKHD1, PLEKHG5, PLSCR3, PLXNC1, POC1B, POLE, POLR3G, POSTN, PPM1K, PPP1R15A, PPP1R16A, PPP1R1B, PPP4R2, PPRC1, PRMT7, PRR11, PRRC2A, PRRC2B, PRSS36, PRSS53, PTGER4, PTH1R, PTH2R, PTPN5, PTX3, PXYLP1, RAB3B, RAD18, RADX, RALGPS2, RANGAP1, RB1CC1, RBCK1, RBM19, RBM48, RDX, RGL1, RIF1, RIN3, RIOK1, RNF32, RNF6, RPA2, RPS6KC1, RRM1, RSPH4A, RTP4, SAC3D1, SACK1B, SACK1G, SAMD4A, SARAF, SCAMP2, SCAP, SCAPER, SCARB2, SCN11A, SCN3A, SCP2, SCPEP1, SEC24D, SELP, SEMA3E, SERPINA7, SFTPB, SH3BP4, SH3D19, SHCBP1L, SHPRH, SHROOM4, SIRAL2, SLC12A2, SLC13A1, SLC14A2, SLC19A1, SLC22A14, SLC25A21, SLC25A38, SLC26A11, SLC27A2, SLC2A8, SLC34A2, SLC35D4, SLC37A2, SLC45A3, SLC5A8, SLC5A9, SLC7A1, SLC9A2, SLC9C1, SMC4, SMG1, SMOC1, SMPDL3B, SNX25, SORBS2, SORCS3, SPATA18, SPATA6L, SPATC1L, SPIN4, SPINK6, SPMIP6, SPRTN, SPTB, SQLE, SRBD1, SSR2, ST18, ST3GAL1, ST8SIA5, ST8SIA6, STAG3, STARD8, STING1, STK17B, STK36, STRA8, STRN4, SYCP2, SYNGR1, SYNGR4, TANC1, TBC1D13, TCTN3, TECPR2, TEKT5, TENT5B, TEPSIN, TET2, TFAP2C, TFRC, THOP1, TMBIM1, TMBIM6, TMC5, TMCC3, TMCO4, TMEM131, TMEM255B, TMEM266, TMEM267, TMEM50A, TMEM63A, TMPRSS7, TMTC1, TNFRSF11B, TNMD, TNR, TNS1, TOP2A, TRAM2, TRIM32, TRIM36, TRIM42, TRIM58, TRIO, TRMT1, TRMT10A, TRMT10C, TSC2, TSHR, TSHZ2, TSNAXIP1, TSPOAP1, TTC6, TTI1, TTI2, TTLL5, TTPA, TUBGCP6, TUT4, TXK, UACA, UBE2J1, UBN2, UBXN1, UCMA, UGGT2, UMODL1, USE1, USP1, USP33, USP43, VARS1, VARS2, VAV2, VILL, VIPR1, VPS53, VPS8, VRK3, VSIG10L, VWA7, WDR11, WDR19, WDR76, WEE2, WHAMM, WNK4, XPNPEP2, YTHDF1, ZDHHC16, ZFAT, ZFP30, ZHX2, ZNF236, ZNF318, ZNF644, ZNF667, ZNF7, ZNF777, ZNHIT6, ZPBP, ZSCAN20, ZSWIM7
Column: mmc5.xlsx-Table_S4-Unnamed_21

Genes (328): A2M, AASS, ABCC2, ABCF1, ACAP3, ACAT1, ACE2, ACOX2, ACTR2, ADGRF1, AFAP1, AMBN, AMER1, AP1S3, APEX2, AREG, ARHGAP17, ARHGDIB, ARHGEF15, ARHGEF16, ARMCX2, ASAP1, ASGR2, ATG4C, ATP2A3, ATP2C1, B3GALT5, BCL6, BCL9L, BEND7, BFSP2, BOLL, BPHL, CACNG1, CARMIL3, CASKIN2, CCDC122, CCDC14, CCDC154, CCDC191, CCDC59, CCDC88A, CD151, CDC42BPA, CDC42BPG, CDC6, CENPN, CEP104, CEP120, CERS3, CFAP57, CFAP97, CHD5, CHM, CHRNA2, CHRNG, CIT, CLDN1, COL26A1, COL7A1, CPA1, CPED1, CPQ, CRTAP, CTC1, CYP2R1, CYP4F22, DCLRE1C, DCSTAMP, DDO, DDX60, DHRS11, DHX8, DICER1, DIS3, DPF2, DPM3, DPP10, DSC2, DSCAM, DSG3, EEPD1, EIF2A, EPCAM, ERCC2, ESCO1, EXT1, FAAP24, FAM120B, FAM227A, FAM78A, FANK1, FAT4, FCSK, FHIP1B, FLII, FMO2, FPGS, FREM2, FSCN2, FUBP3, FUCA1, FZR1, GAD2, GALNT11, GAMT, GAPDHS, GBGT1, GCM2, GLRA2, GPAT2, GPATCH8, GPC3, GPR137B, GPR149, GRHL2, GRIN2A, GRM2, GSN, GYG1, HADHA, HCK, HCST, HDHD3, HIPK4, HIVEP2, HNMT, HOXD12, HSPA4, HYAL3, IFT81, IGLON5, IGSF9, IL20RB, IMMT, ISLR2, ITPKC, KCNA10, KCND1, KCNMB1, KLHL30, KMT5B, KRI1, KRT13, KRT15, LARS2, LDHD, LIG4, LIPK, LMO7, LPO, LRIT1, LRRC18, LRRC7, LRRTM4, LXN, LYPLAL1, LYVE1, MAGI1, MAML3, MARCO, MARF1, MASP2, MAST4, MCCC1, MCM10, MCM7, MCOLN3, MEAK7, METTL21C, MRGPRF, MRPL18, MRPS2, MST1R, MXRA8, MYMK, MYO1C, MYOM2, MYOM3, NCAPD2, NCOA2, NDRG4, NDUFAF2, NEK4, NFKB1, NHEJ1, NID1, NKAP, NKPD1, NKX3-1, NOP2, NOTCH2, NOTCH3, NPR1, NRIP1, NSUN6, NUB1, NUDC, NWD2, OGFOD1, OLFML2A, OMA1, OXSM, OXTR, PACS1, PAPLN, PCED1A, PCK2, PCYT2, PDGFA, PDK4, PEAK1, PFKL, PHF2, PHLPP2, PIK3C2A, PIK3C2B, PIK3R6, PKHD1, PLEKHS1, PLXNB2, POLA2, POLD1, PPAT, PPIP5K1, PPP1R3F, PRDM16, PRSS53, PTGDR2, PTPN14, PTPN5, PTPRC, PUS7L, QRSL1, QTRT1, R3HCC1L, RANGAP1, RASL11A, RCBTB2, RECQL5, RELB, RERGL, RETSAT, REV3L, RFTN1, RFWD3, RIOK1, RIPOR3, RORA, ROS1, SAP25, SASS6, SAXO1, SBNO2, SCN4A, SCN8A, SCNN1A, SDHAF2, SDHC, SDK1, SEMA3D, SEMA5B, SERINC3, SERTAD1, SETD6, SGSM2, SH3BP5L, SIAH3, SLC1A7, SLC24A4, SLC27A4, SLC29A3, SLC30A2, SLC34A1, SLC36A1, SLC38A8, SLC45A3, SLC4A2, SLC5A5, SLC9A3, SMC6, SNAPC4, SNRK, SPATA2L, SPTA1, SPTB, SRD5A2, STAB2, STN1, SUFU, SWSAP1, SYT7, TAF1A, TCF7L1, TCOF1, TECPR2, TGM2, TIPARP, TJP3, TMBIM1, TMEM192, TMEM52B, TMEM97, TMOD2, TMUB2, TOM1L2, TPCN2, TRAF3IP3, TRANK1, TRAPPC12, TRIP10, TRPM6, TSHZ3, TTYH2, TWNK, U2SURP, UBR7, UPK3B, UTP3, VIL1, VPS13A, VPS13C, VSIG2, WDFY3, WDR83, XPA, ZDHHC1, ZNF804B
Column: mmc5.xlsx-Table_S4-Unnamed_25; mmc5.xlsx-Table_S4-Unnamed_26

Genes (282): AARS2, ABCF1, ABCG5, ACAD9, ACKR3, ADAD1, ADAM15, ADAMTSL5, ADGRG6, ADGRL4, ADRA1D, AFAP1, AGPAT4, AGRN, AKAP12, AKAP8L, AP3D1, APOB, APOBEC2, ARHGDIG, ARID5B, ARRDC1, ART1, ASAP2, ASB10, ATP8A1, B4GALNT3, BCL6, BCO2, BEST2, BFSP1, BRD10, BSN, BTAF1, C16orf54, C19orf44, C1QB, CACNA1E, CANX, CARD10, CARMIL1, CARS1, CASP8AP2, CC2D2A, CCDC18, CCDC183, CCDC81, CCDC93, CCNA1, CD19, CD22, CD63, CDC14B, CDCP1, CDH3, CDHR3, CDR2L, CEP55, CFAP65, CFP, CHAF1B, CIAO3, CIMAP2, CLDN4, CLIP4, CNOT12, CNTRL, COL18A1, CRYBG2, CTR9, CX3CR1, DBI, DCAF13, DCPH1, DCTN1, DDR2, DDX27, DEPDC7, DGUOK, DISP2, DISP3, DLGAP3, DNASE1, DOCK3, DPCD, DPYSL5, DSC2, DUOXA1, ECD, EML1, EPG5, ERAL1, ERCC4, EXOSC9, FABP2, FAM13C, FAM149B1, FAM78A, FAT4, FBF1, FER1L6, FGL2, FKBP4, FLOT1, FMNL1, FMO3, FOS, FREM2, FRY, GABRA6, GALNS, GALNT14, GALR1, GCC2, GCN1, GGA1, GLP1R, GNL1, GPAT2, GPD2, GPRC5A, GPRC5C, GRIP2, HEG1, HIPK3, HRH3, HSDL1, HSPA14, HSPG2, HTR6, HUNK, HYAL3, IBTK, IFT54, IKBKE, IL12RB2, INHBA, IRAK1, KCNE2, KCNH3, KDM6A, KLHL35, KRT19, KRT84, L2HGDH, LAMA1, LDLRAP1, LMBRD1, LRRC23, MAP1A, MATN2, MBNL3, MCM6, MEAK7, MELTF, MERTK, MFN2, MFSD12, MIA3, MICAL1, MMRN1, MSH4, MTHFR, MYH9, MYLIP, MYOCD, MYOM2, MYOM3, MYT1, N4BP3, NAV3, NCAPD2, NDC80, NDUFS5, NKAP, NOL11, NT5E, NUP205, NUP210L, ODR4, OLFML2B, OSBPL2, PHACTR3, PKLR, PKMYT1, PKN3, PKNOX1, PLCE1, PLIN5, PNLIP, POLE, POLR1G, PON2, PPARGC1A, PPOX, PPP2R3A, PRICKLE1, PRMT2, PRUNE2, PSMB5, QRICH2, RADX, RASGEF1C, RASL11A, REV1, RIMKLA, RMDN1, ROS1, SACK1A, SCCPDH, SCML2, SCN5A, SDF2L1, SEC31A, SERINC5, SETDB2, SETX, SH3TC1, SLC16A5, SLC1A1, SLC28A1, SLC35F3, SLC36A1, SLC36A2, SLC5A11, SLC5A6, SLC8A1, SLU7, SMC1B, SMC5, SMC6, SMPD1, SOAT1, SORBS2, SPP1, SPTB, SRSF6, STRA6, SUPT20H, SURF4, TARBP1, TBC1D8B, TBXT, TCAIM, TECPR1, TEKT5, TENT5B, TGM3, TIPARP, TMEM132D, TMEM201, TMEM215, TMEM59, TMEM70, TOP3B, TP53BP1, TREML1, TRIO, TRMT6, TRUB2, TTC38, TTL, TYRP1, UBAC2, UNC45B, VEGFD, VPS35, VSIG2, WASF2, WASHC1, WDR72, WDR83, ZBTB33, ZBTB5, ZDHHC3, ZFHX3, ZFR, ZNF236, ZNF365, ZNF462, ZNF830, ZSWIM9
Column: mmc5.xlsx-Table_S4-Unnamed_30

Genes (283): AARS2, ABCF1, ABCG5, ACAD9, ACKR3, ADAD1, ADAM15, ADAMTSL5, ADGRG6, ADGRL4, ADRA1D, AFAP1, AGPAT4, AGRN, AKAP12, AKAP8L, AP3D1, APOB, APOBEC2, ARHGDIG, ARID5B, ARRDC1, ART1, ASAP2, ASB10, ATP8A1, B4GALNT3, BCL6, BCO2, BEST2, BFSP1, BRD10, BSN, BTAF1, C16orf54, C19orf44, C1QB, CACNA1E, CANX, CARD10, CARMIL1, CARS1, CASP8AP2, CC2D2A, CCDC18, CCDC183, CCDC81, CCDC93, CCNA1, CD19, CD22, CD63, CDC14B, CDCP1, CDH3, CDHR3, CDR2L, CEP55, CFAP65, CFP, CHAF1B, CIAO3, CIMAP2, CLDN4, CLIP4, CNOT12, CNTRL, COL18A1, CRYBG2, CTR9, CX3CR1, DBI, DCAF13, DCPH1, DCTN1, DDR2, DDX27, DEPDC7, DGUOK, DISP2, DISP3, DLGAP3, DNASE1, DOCK3, DPCD, DPYSL5, DSC2, DUOXA1, ECD, EML1, EPG5, ERAL1, ERCC4, EXOSC9, FABP2, FAM13C, FAM149B1, FAM78A, FAT4, FBF1, FER1L6, FGL2, FKBP4, FLOT1, FMNL1, FMO3, FOS, FREM2, FRY, GABRA6, GALNS, GALNT14, GALR1, GCC2, GCN1, GGA1, GLP1R, GNL1, GPAT2, GPD2, GPRC5A, GPRC5C, GRIP2, HEG1, HIPK3, HRH3, HSDL1, HSPA14, HSPG2, HTR6, HUNK, HYAL3, IBTK, IFT54, IKBKE, IL12RB2, INHBA, IRAK1, KCNE2, KCNH3, KDM6A, KLHL35, KRT19, KRT84, L2HGDH, LAMA1, LDLRAP1, LMBRD1, LRRC23, MAP1A, MATN2, MBNL3, MCM6, MEAK7, MELTF, MERTK, MFN2, MFSD12, MIA3, MICAL1, MMRN1, MSH4, MTHFR, MYH9, MYLIP, MYOCD, MYOM2, MYOM3, MYT1, N4BP3, NAV3, NCAPD2, NDC80, NDUFS5, NKAP, NOL11, NT5E, NUP205, NUP210L, ODR4, OLFML2B, OSBPL2, PHACTR3, PKLR, PKMYT1, PKN3, PKNOX1, PLCE1, PLIN5, PNLIP, POLE, POLR1G, PON2, PPARGC1A, PPOX, PPP2R3A, PRICKLE1, PRMT2, PRRC2B, PRUNE2, PSMB5, QRICH2, RADX, RASGEF1C, RASL11A, REV1, RIMKLA, RMDN1, ROS1, SACK1A, SCCPDH, SCML2, SCN5A, SDF2L1, SEC31A, SERINC5, SETDB2, SETX, SH3TC1, SLC16A5, SLC1A1, SLC28A1, SLC35F3, SLC36A1, SLC36A2, SLC5A11, SLC5A6, SLC8A1, SLU7, SMC1B, SMC5, SMC6, SMPD1, SOAT1, SORBS2, SPP1, SPTB, SRSF6, STRA6, SUPT20H, SURF4, TARBP1, TBC1D8B, TBXT, TCAIM, TECPR1, TEKT5, TENT5B, TGM3, TIPARP, TMEM132D, TMEM201, TMEM215, TMEM59, TMEM70, TOP3B, TP53BP1, TREML1, TRIO, TRMT6, TRUB2, TTC38, TTL, TYRP1, UBAC2, UNC45B, VEGFD, VPS35, VSIG2, WASF2, WASHC1, WDR72, WDR83, ZBTB33, ZBTB5, ZDHHC3, ZFHX3, ZFR, ZNF236, ZNF365, ZNF462, ZNF830, ZSWIM9
Column: mmc5.xlsx-Table_S4-Unnamed_31

Genes (83): ACAD10, ACHE, ADAMTS1, ADAMTSL1, ADPRHL1, ANKRD27, ATG2A, ATXN1, BLVRB, CAPN5, CBY2, CEP290, CHAT, CHCHD3, CHD5, CLPP, COL1A2, COL4A2, CXXC5, E2F6, EPRS1, EXTL3, FBH1, FGD3, FLVCR2, FMNL1, FUS, GNL3L, GOLGA4, HDLBP, HTR1F, KANSL1, KIF20B, LAMA1, MAD2L1BP, MAPK4, MBNL3, MEGF10, MMS19, MMUT, MTCL2, MYO10, MYOM1, NAP1L4, NAPEPLD, NFKB1, NMNAT1, NTF3, NUCB2, NUDCD1, NUP210, OIT3, PHF10, PHF20L1, PKHD1, PLEK, PLEKHG6, POLA2, PRPF6, PRSS54, SEMA3G, SENP6, SLC16A13, SLC20A1, SLF2, SMARCD2, SULT4A1, SYBU, SYNE3, TARBP1, TGFBRAP1, TLR7, TRANK1, TRUB2, TTBK2, TTC23, UQCRC2, UROC1, VCPIP1, VWA5B2, VWF, ZHX2, ZNF236
Column: mmc5.xlsx-Table_S4-Unnamed_35; mmc5.xlsx-Table_S4-Unnamed_36

Genes (528): AACS, ABCA1, ABCA5, ABHD5, ACE2, ACO2, ACP1, ACP6, ACSL5, ADAD1, ADAM33, ADAMTS14, ADCY4, ADD1, ADGRD1, ADGRF1, ADGRF5, AFMID, AFTPH, AGER, AGR2, AKAP1, AKAP8L, ALDOB, ALPK3, ANKRD13B, ANKRD6, ANO5, ANXA7, AP1G2, AQP8, ARFGEF2, ARHGAP20, ARHGAP21, ARHGAP32, ARHGDIB, ARHGEF37, ARMC8, ASAP1, ASB11, ASB4, ATE1, ATG16L1, ATP11C, ATP13A4, ATXN2, AURKB, AXL, B4GALT7, BACE2, BACH1, BAG6, BAHD1, BBS10, BCL2L15, BCOR, BICC1, BIRC2, BMAL1, BRDT, BRF2, BZW1, C10orf90, C14orf39, C7, C9, CAMKMT, CAMTA1, CAMTA2, CAPRIN1, CASP8AP2, CAVIN2, CC2D2A, CCDC158, CCDC171, CCDC88C, CCDC89, CD44, CDCP1, CDH15, CDH4, CDON, CEP164, CEP250, CEP350, CERS3, CFI, CH25H, CHAT, CHST15, CIB2, CIZ1, CLCC1, CLCN1, CLEC4E, CLIP2, CLPB, CLTRN, CNDP1, CNOT12, CNTNAP4, COL12A1, COL15A1, COL22A1, COL27A1, COL6A6, COLGALT1, COQ8A, CORO1A, COX4I2, CPN2, CPPED1, CPTP, CRACR2B, CREB3L4, CRIM1, CRTAM, CSMD2, CSRP3, CTC1, CTSS, CUL9, CUX2, CWC25, CYP20A1, DAAM2, DAPK1, DCLRE1A, DDAH1, DDX1, DDX18, DDX47, DENND4A, DEPDC7, DGKE, DNAJA3, DNAJC21, DOP1A, DPH7, DRC9, DSC3, DSG3, DSP, ECPAS, EDF1, EEIG2, EFCAB5, EFCAB6, EFS, EGFLAM, EHBP1, EHBP1L1, EIF4G3, ENGASE, EPB42, EPSTI1, ERMARD, ERN2, ESCO1, ETS2, EVC, EVPL, F2RL1, FAABTP, FAAP100, FADS1, FAF2, FAM120B, FAM163A, FANCM, FBH1, FBXO24, FCHO1, FIRRM, FITM1, FLVCR2, FNDC8, FOXRED2, FRAS1, FREM2, FRRS1L, FSD1L, FTSJ3, FURIN, FUS, FYCO1, GAB1, GARRE1, GATAD2A, GDAP2, GMPS, GNL1, GNRHR, GPAT2, GPKOW, GPR55, GPRC5C, GRIP2, GRK3, GRK6, GSTO2, HABP2, HADHA, HAO2, HCAR1, HECW1, HFM1, HGFAC, HKDC1, HOGA1, HORMAD1, HSPA12A, HSPG2, IBA57, IBTK, ICA1, ICE1, IFT74, IGSF11, IKZF1, IL12RB1, IL23R, IQGAP2, ISG20L2, ITFG1, IWS1, JAK2, JAM3, KANK2, KBTBD12, KCNA1, KCNH3, KCNJ11, KCNK6, KCTD19, KHK, KIAA0319L, KIF20B, KIF23, KLF11, KNDC1, KSR1, L1CAM, LAMA2, LAMA3, LAMB1, LAMP1, LANCL2, LAP3, LBR, LCMT2, LIG1, LIPC, LLGL1, LMBRD2, LNPEP, LPCAT3, LRP11, LRRC45, LRRC8E, LRRCC1, LYST, M1AP, MAK, MAMDC4, MANEA, MAP3K5, MAP6, MAP7D2, MASP1, MAST4, MBNL3, MC4R, MCM2, MDGA1, ME2, MEI1, MEP1A, MFSD11, MFSD2A, MIMS2, MMRN1, MOG, MOGS, MORC3, MPHOSPH9, MPIG6B, MPP7, MPZL1, MPZL2, MRGPRF, MROH2B, MRPS9, MSH4, MTG2, MTRES1, MYL1, MYLK, MYOM1, MYT1, NAALADL1, NBAS, NECTIN2, NELL1, NFIL3, NFXL1, NGLY1, NID2, NMNAT3, NMS, NOS2, NR4A1, NRAP, NRDE2, NRROS, NTSR1, NUP205, NUP210L, NUSAP1, NYAP2, OGDHL, OSBPL11, OXCT1, OXSR1, PACC1, PACS1, PAPPA, PARP12, PAXBP1, PCED1A, PCGF1, PDE1A, PDE4A, PELP1, PFAS, PGAP6, PHF3, PIAS4, PICALM, PKHD1, PKHD1L1, PKLR, PLA2G4E, PLCH1, PLEKHB1, PLEKHH1, PLIN4, PLIN5, PLOD2, PMPCA, PNPLA6, PPEF1, PPL, PPP6R1, PRDM10, PRKG2, PRPSAP2, PRRC2C, PRSS23, PTCD3, PTDSS1, PTK7, PTPN23, PTPN4, PTPRZ1, RADX, RAI14, RANBP3L, RAPGEF1, RAPGEF4, RAPH1, RASSF7, RBM15, RBM33, RBM47, RBPJL, RELN, RERE, REV3L, RFWD3, RGS9, RNF139, RPGR, RPP40, RSRC1, RUFY4, RUNX3, SAMTOR, SCG3, SCML4, SCN4A, SDCBP2, SDK1, SDR42E1, SEC14L3, SEC16A, SEMA3E, SERBP1, SERPINB10, SERPINB5, SFR1, SFTPD, SH2D3C, SI, SIPA1L1, SKAP2, SLC11A1, SLC12A5, SLC13A2, SLC22A14, SLC25A12, SLC27A2, SLC27A6, SLC28A1, SLC2A10, SLC38A12, SLC38A7, SLC39A4, SLC39A6, SLC39A9, SLC3A1, SLC44A2, SLC4A4, SLC6A14, SLC6A6, SLC7A11, SLC9A9, SLU7, SMARCC1, SMIM20, SMOC1, SORL1, SORT1, SPACA3, SPAG17, SPATS1, SPINDOC, SPRY1, SQSTM1, SRD5A3, SRPRA, ST14, ST6GAL2, STAB2, STAC, STAC3, STRAP, SUGP2, SURF1, SUV39H1, SYNE3, TANC2, TBL3, TBXT, TCAIM, TCHP, TDRD1, TDRD6, TECPR2, TEFM, TELO2, TFCP2L1, TFR2, TGFB1, TGM2, THBS2, THEM5, TLR6, TMBIM1, TMCO2, TMEM131, TMEM184B, TMEM255B, TMEM38B, TMEM45B, TNFSF13B, TOB2, TOM1, TOP2B, TOPBP1, TPCN2, TPX2, TRAPPC9, TRIM29, TRPC5, TSC1, TSHZ2, TSLIG1, TTBK1, TTC21B, TTC27, TTC38, TUBGCP6, UBAC1, UBASH3A, UBE3A, UBXN2B, UGGT1, ULK2, UNC45B, UPK3B, USP30, USP44, USP50, UTP25, VEGFC, VIPR1, VRK3, VSIG1, VWA5B2, WDFY4, WDR3, WDR35, WWC1, XKR7, ZBTB18, ZFAND4, ZFC3H1, ZNF202, ZNF397, ZNF512B, ZNF541, ZNF593, ZNF606, ZNF608, ZNF622, ZNF791, ZPBP
Column: mmc5.xlsx-Table_S4-Unnamed_40

Paper: PMC8980745 (part 26 of 35)
